Source: Rummagene, which extracts columns of genes from supplementary tables. Genes are given as human symbols even where the study used another organism, and not in the table's order.

Genes (12): APOC1, CALD1, CD84, CSF2RA, GPNMB, ITPKB, LPP, MACIR, PDLIM4, PLAU, RGS3, RTN1
Column: 41598_2019_48721_MOESM1_ESM.docx-0-Supplementary_Table_1_Statistics_of_the_common_genes_associated_with_the_OS_in_various_datasets
Caption: to find the common genes associated with survival between the 4 training datasets, encompassing **1**  Supplementry Tables

Paper: PMC6704056
